Paper: PMC5715520
Source: Rummagene, which extracts columns of genes from supplementary tables. Genes are given as human symbols even where the study used another organism, and not in the table's order.

Column: ijbsv13p1361.nxml--Gene
Caption: genes with the high connectivity in blue module were taken as hub genes (Table **1**)  Hub genes in the module related with pathological stagelogFCFCER1GTYROBPPTAFRLAPTM5LAIR1C1QCCD86FCGR3AFCGR1ATNFSF13BCTSSCD14MS4A7FPR3EVI2ATM6SF1C1orf162FCGR1BHCKLILRB1PLEKTLR2TLR7LILRB2SLC15A3CD300LFTBXAS1LY86MS4A6AC1QAC1QBTREM2SRGN
Genes (32): PLEK, TYROBP, HCK, C1QB, TREM2, PTAFR, LAIR1, LILRB2, LILRB1, SLC15A3, TBXAS1, C1QC, MS4A7, TM6SF1, CTSS, TNFSF13B, C1orf162, LAPTM5, CD300LF, CD14, TLR2, CD86, MS4A6A, FCER1G, LY86, EVI2A, C1QA, TLR7, FCGR1A, SRGN, FCGR3A, FPR3
